Paper: PMC9562694
Gene lists read by software from the paper's tables and supplementary files (Rummagene). Names were converted to human gene symbols, whatever the organism studied; row order is not kept.

Column: cancers-14-04740.nxml--Gene
Caption: construction of a protein-protein interaction (PPI) network. The most core genes in PPI network (**Table 1**)  Core degree of input genes in PPI networkSAMD4AEPHA7SRGNBNC2RNF19AMKXCUTCDIXDC1RIC3IGF2BP3
Genes (11): NTNG1 CPEB3 INHBB CPEB4 FBXL3 ZBTB10 ETF1 MDM2 ID4 SRP19 KLF5

Column: cancers-14-04740.nxml--Gene_1
Genes (10): SRGN EPHA7 RNF19A RIC3 DIXDC1 IGF2BP3 BNC2 MKX CUTC SAMD4A
